Paper: PMC12511221
Gene lists read by software from the paper's tables and supplementary files (Rummagene). Names were converted to human gene symbols, whatever the organism studied; row order is not kept.

Column: 12035_2025_Article_5191.nxml-Table_1-Locus
Genes (8): BCL2 BDNF GPX4 HMOX1 IL10 IL6 SOD1 SOD2
